Source: Rummagene, which extracts columns of genes from supplementary tables. Genes are given as human symbols even where the study used another organism, and not in the table's order.

Genes (10): GAPDH, HIF1A, STUB1, ZHX2, HSPA1A, AKT1, BCR, MYC, HSF1, SRC
Column: srep41525-s1.docx-4-Antibody
Caption: Supplementary Information

Paper: PMC5270248
